Paper: PMC13598466
Source: Rummagene, which extracts columns of genes from supplementary tables. Genes are given as human symbols even where the study used another organism, and not in the table's order.

Column: v1.xml-TABLE_1-Types
Genes (11): AARS1 AARS2 DPF2 HDAC1 HDAC2 HDAC3 HDAC8 NAA10 SIRT2 SIRT3 SIRT6
